Gene lists read by software from the paper's tables and supplementary files (Rummagene). Names were converted to human gene symbols, whatever the organism studied; row order is not kept.

Genes (155): AACS, ABCA9, ABI2, ACSBG1, ADGRA2, ALDH1A2, ANKRD54, ASCC2, ATP1A2, BBS10, BBS9, BCO2, CAMK2N1, CARMIL3, CARNMT1, CASP8, CASQ2, CASS4, CDKL2, CEP250, CHRM2, CIAPIN1, CLDN5, CLEC14A, COL4A1, CREG2, CYB5R4, DAB2IP, DCTN1, DECR1, DGCR8, DHRS4, DISP3, DUSP11, ECI2, EGFL7, ELF4, ELK3, EMP2, EYA4, FAM43B, FBXW10, FEZF2, FGD6, FLI1, FN1, FSTL5, GBA2, GCSH, GJA1, GLB1, GNG11, GPN3, GPR26, GPR88, GTF2F1, HAPLN4, HEXB, HM13, HRH3, HSPA1A, HTR4, ICOSLG, IGSF10, KCNJ11, KLHL1, KPNA2, KSR2, LAMA2, LMO7, LPAR1, LRRIQ1, LY6S, MEIS3, MMAB, MMP14, MORN1, MUC3A, NAPB, NAT10, NDNF, NDOR1, NOL4L, NPHP3, NPHP4, NPR3, NR1I4, NR4A3, NRG2, NUDCD1, NUF2, OIP5, OPRM1, PADI2, PALLD, PANX1, PCDHA11, PCDHA9, PER1, PIGF, PIK3CG, PLEK, PLS1, PMS2, POP4, POU3F1, PRELP, PTAR1, RANBP17, RASGEF1B, RBM41, RMDN1, RNF122, RREB1, RYR3, SAMD11, SGSM3, SIX3, SLC14A1, SLC1A3, SLC25A38, SLC6A12, SLC7A11, SLC7A2, SLITRK6, SLX4, SMCO3, SMG9, SNAPC4, SOWAHC, SPATA31F3, SPEN, SRSF4, SST, STK38, SV2C, TBC1D20, TCF7L2, TFIP11, TM4SF1, TMEM100, TMEM163, TMEM218, TMEM243, TNIK, TRIL, TRNP1, UNC45A, VCPKMT, VPS13B, VWA5B2, WASHC1, ZSCAN18, ZYX, ZZEF1
Column: 12859_2022_4972_MOESM4_ESM.csv--Gene_Name
Caption: a functional mapping approach [25]. From this mapping approach, 179 common DEGs (Additional file **4**)  Additional file 4. Mapping approach, 179 common DEGs were found in MT and MC when data were normalized by TMM and filtered by no-adjusted p-value < 0.05 cut-off

Genes (10): ARC, CIRSR, GPR19, HAP1, HSF2, IGFBP2, MFGE8, MPC2, PDCD6, SYNE1
Column: 12859_2022_Article_4972.nxml--Gene_names
Caption: matrices and found 24 common differentially expressed OGGs using a 5% p-value cut-off (Table **3**)  DEOGGs identified by CoRMAP in both MC and MT by the TPM and TMM (Trimmed Mean of M-values) expression value. FC means the fold-change relative to Control. The reported p-value (at a 5% level) is non-adjusted. OGGs that were not differential expressed filtered by p-value from TMM were represented with a dashNameT4S1ESS2WDR92G137CCAH2ECHBRBM28STRNFASLMO7BD1L1PCDH1GCSPMYCB2DCNL4ST2B1CRIM1UNC80SLIRPFCRL2GPC5BMLC1ASTRB(ASTRA)TAU

Genes (17): CRIM1, DCUN1D4, DNAAF10, ESS2, FAS, FCRL2, GLDC, HADHB, LMO7, MAPT, MLC1, PCDH1, RBM28, SLIRP, STRN, SULT2B1, UNC80
Column: 12859_2022_Article_4972.nxml--Gene

Genes (24): APOD, BIVM, CRIM1, CSRP1, DNAAF10, DOCK9, ERVW-1, ESS2, FABP5, FABP7, FRY, GLDC, LMO7, MAPT, MCCC2, MED13, MLC1, OAF, PCDH1, RBM28, SCN2A, STRN, UNC80, UPF2
Column: 12859_2022_4972_MOESM3_ESM.xlsx-Sheet1-Gene
Caption: matrices and found 24 common differentially expressed OGGs using a 5% p-value cut-off (Table **3**)  Additional file 3. Trimmed Mean of M-values

Paper: PMC9547434
